Gene lists read by software from the paper's tables and supplementary files (Rummagene). Names were converted to human gene symbols, whatever the organism studied; row order is not kept.

Genes (1333): C5AR1, SIVA1, SESN3, FRRS1, FOXO3, YPEL1, PREP, DNER, GRIA3, DEPTOR, CES3, PSTK, RNF217, NPHP4, VEGFA, TDRP, OIP5, TMCC3, SLC22A5, NECAB2, PER2, TBC1D1, CASD1, TTC23, LTBP1, LPCAT2, MID1, IGF2R, NLK, ILDR2, AHCY, ABTB2, GAS7, STRADA, GOLGA8N, ZSCAN5A, ALDH6A1, DDX60, IL31RA, SLCO1C1, CEP44, SRRD, IL7, SLC48A1, RAP2A, NFASC, GOLGA6L9, PPM1B, PPP1CB, DLG5, PLCXD2, NSL1, ZNF85, UPF1, LRRCC1, SLC25A27, ARGLU1, TSPYL2, ARNT2, HAPLN3, PRKD1, ABCA8, ZKSCAN3, GPHN, CTDP1, ADCY10, SLC22A23, BMP2K, WNT9A, OGT, APC, FLACC1, TGFB3, SOBP, P2RY12, LRRIQ3, STK33, PRKCH, SYN3, TXLNB, HEBP2, KCNT2, RAD21, NUP210L, KCNJ3, JMJD4, NAAA, WIPF3, RRAS2, MICAL2, KCNN3, KANK1, PTCHD4, ADO, SLC4A7, SPOCK1, IRF6, ABAT, DOCK5, KATNIP, MDM2, AKAP11, RAB11FIP2, SLC22A17, PPARG, OXCT1, DYNLL2, CDKL5, ROCK1, GSTO2, APBB2, CRAMP1, ALMS1, IKZF2, NUP50, DNAAF5, SH3BP5, NMNAT3, SLC35G1, PHF21B, GPCPD1, FAXDC2, CDK9, AZIN1, GNB3, HVCN1, PFKFB4, NUAK1, KIAA1614, TERF2, ZFAND5, TCTN1, INO80E, VWA5B1, INTS3, TMPRSS11A, GOLGA6L10, TSC22D3, PLD1, FREM2, ART4, SLC16A6, IFFO2, SMAD4, MRO, P2RX1, RPS6KA2, ADRA1A, ZNF678, IFT74, ACE2, CREBRF, DMAC2L, KCTD8, PLAGL2, VPS41, EDNRA, FGFR1OP2, UNC80, PCSK5, HSPA2, NPTN, DOCK4, AKT1, METTL4, LGI4, UPP1, CFAP70, ERI2, ADAM22, USP25, CCDC181, SNX13, KIAA0753, UACA, TENT2, MRPL45, NTRK2, ITPR2, ZNF737, CLSTN2, PGRMC1, QSOX1, RIMOC1, LIN7A, SCN3B, EXOC6, EPHX2, SPSB1, MLEC, GREB1, SNCA, FAM169A, FAM81B, XPC, FBRSL1, GLS, MTURN, ARFGEF3, TPM3, NID2, GPX2, TTLL7, ANTXR2, ZNF561, BICC1, MED14, ZNF516, HNMT, BTBD9, LDLRAD4, INAFM2, PRKG1, PROS1, GPR137C, CPEB4, ADAMTS13, IPO11, MTUS1, GPR173, MBNL3, BRINP1, CCNJL, CASQ2, SFRP5, DIAPH1, XPR1, FNDC3B, ULK4, TMEM185A, NPR2, SETBP1, MTMR14, HEPH, GPSM1, ALDH1A2, CRY1, CAMK2B, SLC25A30, PDE7A, CD160, PHYHD1, CEP43, PLAAT1, HCLS1, ESR1, SPRED1, SPAG17, DIPK1C, IQUB, KCTD1, ATG4A, EEF1A2, MAN1B1, DNALI1, FGL2, APBB3, CEP350, COBL, ABHD17A, CFLAR, SMOC2, MTFR1, CHSY3, GLDN, CCDC6, COPS7B, ACSS3, INTS1, FAM184A, YPEL3, UBFD1, TACC1, KEL, FGD4, ACSM5, NAV2, BBX, PARD3B, DIXDC1, CHIC2, PRUNE2, VPS13A, ATP6V1B2, ARSJ, SLC43A2, PDCD4, STRBP, DAZAP1, EDA2R, BEND6, ZNF821, CCDC28A, ZC3H15, PITX3, DHFR, PRKCE, PTK2B, SEMA3E, MAML2, FAM47E-STBD1, HSPH1, NDFIP2, PANX1, TOP1, BCL9, DUSP11, EFR3A, EFHD2, ZNF441, EMC10, ARRB1, TBC1D14, SORT1, ENAM, PPP1R14C, PARP8, MSH4, FUS, MED30, SLC6A12, GNA13, ANKRD33B, NOSTRIN, RFNG, RNF141, P2RX6, ZNF844, SRRM1, CTNND1, SYNE3, RGS11, RANBP17, ZNF483, RAB11FIP3, BICD1, PLEKHM1, SEMA3D, NCBP2AS2, NOC3L, ANKRD45, SH3RF3, AP4B1, PPM1L, MATN2, DYNC1I1, IDS, VSX1, HMGN1, BLZF1, NR3C1, TGFB2, DNAI3, DBF4, HEG1, HBEGF, CDK19, KCTD3, HERC5, RAB14, OSBPL11, CAST, PPP2R2B, PARP15, BAIAP2, CUX2, RIDA, ZMAT1, IL5RA, MED12L, CFAP58, PSD3, MAP3K7CL, DUSP10, ZMYND8, GRK3, RAB31, MBNL1, SLC16A12, PACSIN1, MPP4, DYNC2LI1, OGFRL1, STARD4, JARID2, WDR91, CFAP221, GTF2IRD1, OSBPL1A, DYNC1LI1, FAM204A, SEMA3G, ATG2B, MAP2, CHST3, SLC15A4, RASAL2, ERCC4, KIAA1191, ANKRA2, BLTP2, PRIMPOL, FAM161A, SOWAHC, PRRC2A, MRTFB, PPARA, DGKG, IGSF11, SLK, PHLDA1, SESN1, ZBTB16, ZNF727, EEIG1, COL9A1, SRGAP3, TRAK2, TUB, SYTL2, ABHD17C, GTPBP2, SEL1L, ZNF528, NAA16, PPWD1, JKAMP, LRP8, SMAD1, UCP1, MAEL, PEX1, HSPG2, HLTF, KIFAP3, SLITRK4, PHYHIPL, ALG13, ZNF189, PLA2G5, SCN11A, MTCL1, RPGR, NCOA2, GCNA, KIF20B, BACH1, CEP192, ZNF597, OSER1, DERA, HYAL4, SLC49A4, FAM111A, DIPK1B, PDCD1LG2, CCDC122, SAMHD1, RBCK1, OSGEPL1, SCGB3A2, AARS2, SLC25A21, TBC1D8, AIG1, MT-CO3, RELL1, ZNF214, PI4K2A, PAG1, ZNF385D, LRTM3, COL7A1, CFAP69, PFKFB1, GSR, ECHDC3, TAF5L, DLGAP1, ZSCAN29, ATP10D, KLF15, MAP3K7, PTPRB, VTCN1, MSH3, MAP6, CACTIN, ZNF208, PSMA1, GPR171, KHDC1, ARRDC3, MYOZ2, PAK1, CRK, MYL4, KCNMB2, PRKG2, TNRC6C, MAP1B, ASPG, DYRK1A, NSUN2, GTF3C1, YWHAG, TBCE, ADSS1, MED8, TMTC1, PLXNA1, FTCDNL1, IGF1R, ODC1, CAPN7, IGSF10, MB21D2, IP6K3, PM20D2, MAFK, SLC25A48, SLAIN2, HBB, CFAP61, ARRDC2, NOVA1, CLEC4A, PIP4K2A, ALKAL2, TPPP, TRIM38, ENAH, ZNF442, SH3BGRL2, BRSK1, NUP62CL, SMCR8, PTPN3, ZDHHC21, CPED1, MEAF6, EEF1A1, BACH2, CNTRL, ETV5, FNIP2, ACOX3, FGF5, NPR3, ZNF358, TTC12, NEDD9, STAT4, SHOC1, CIP2A, INTS2, USP38, GLRX, PGAP2, TRIM23, USP19, BTBD8, PREPL, MIS18BP1, SPINK1, FAT4, PSME4, TCAP, DENND3, MOAP1, RTN4, ASNS, ARHGAP24, PAFAH2, NME5, PPFIA4, DACT3, SMC6, RNF175, PHKA2, CA8, LMO7, PPP2R1B, TMEM186, HDAC4, GUF1, DHX40, RND3, SH3PXD2A, XRN1, MNS1, SLC13A4, PPM1E, JAK2, SLC46A3, CASP8, FNTB, CCNB1IP1, NPNT, SLC25A38, EIF4EBP2, COQ4, ABCC4, IFT54, HLF, MAP3K5, ZDHHC11B, DHRS9, STX19, PRTFDC1, HTRA1, CENPA, GALNT17, BRCA1, TG, RAI2, ABCG2, EFCAB7, ALCAM, CCDC82, ZNF736, GPR176, RNF146, FAM241A, HSD17B4, LRRC8A, ZMAT3, PRICKLE1, TTC39C, ULK1, MAP9, PABPN1, ZNF827, UCHL1, RFX3, MLYCD, FBXO42, KLHL3, PIK3R1, TRUB1, TMEM117, PTGFR, TOMM34, SLC6A1, CD226, INTS13, SHQ1, STKLD1, GALNT10, DAAM2, TMEM8B, ATAD2, ZNF345, GABPB2, IQSEC2, PIK3IP1, SEPTIN4, ATP1B4, CHD1L, ZNF471, COL16A1, RBL2, AXIN2, POLR2A, SLA, CNKSR3, ST6GALNAC4, PURB, ALDH1L1, MXI1, LRRC19, PAQR3, GBF1, HMGB1, TRNP1, ATRNL1, LAMA3, ZC2HC1A, TSC22D1, TACR1, TACC3, LTC4S, CYLD, SULT1C4, LMOD1, CAT, OSBPL6, CAPN9, DPYSL2, ZNF518A, MADD, LSMEM1, FOXP2, PNMT, ARHGAP10, NSDHL, ARL13B, IFT122, MSS51, KCNJ4, APBA1, ARRDC4, KCTD18, CNTFR, TASP1, RPGRIP1L, DZIP3, BPNT1, ZNF106, FAN1, MYOZ1, COLQ, CARMIL1, MT-CO1, CLHC1, TNFRSF10B, TTC21A, HSF2, CALD1, GADD45A, UNC5D, YBX3, CRIM1, APPL2, CBLB, STRADB, FEM1C, NCAPD3, FLVCR2, SF3B1, IFT43, EXT1, INTU, CACNA1B, PTPN14, WASHC2A, PHF20L1, PALLD, NACA2, NNMT, ACSL4, WDCP, RBKS, UST, TTC23L, MORN2, MST1, TRIM59, OBSCN, BRD8, SLC25A29, TLE5, SNTA1, RHOBTB3, FLI1, FMN1, MFAP3, ZRANB1, TP53BP2, SYNE2, DGAT2, PDGFRL, TBCC, XPO1, WDR35, WDR3, SAMD12, ZNF578, KIAA0586, SH3BGR, TBPL1, USP6NL, SLC16A9, THAP11, THOC5, SLC7A2, B3GALNT2, SGCE, WEE1, RBPMS, ECE1, TDRKH, SPINK2, GEN1, CDKL3, ZNF407, EDEM1, DYNC2I1, PLCE1, SPDYA, TBC1D9, STYXL2, ERMARD, FSTL3, PAPPA, SHROOM3, RMDN2, BMPR1B, ODF2L, DERL3, LRIG1, LIMA1, RAPGEF3, L3MBTL4, GABRB1, TOR1AIP1, DNAI7, SEC61A2, DIPK2A, TMEM232, TAB3, GIN1, ACSS1, PITPNC1, ARHGAP26, COL23A1, TMEM236, TPP2, GPRASP1, URB1, AK4, TGFBR3, CREB5, HDAC7, HBA1, NPPA, NEB, DDB2, ZNF667, LHPP, LENG8, TTC8, SLC6A6, ZMIZ1, ZSWIM6, POLR1E, GOLGA7B, HIC2, CTNNAL1, SPATA6L, CNST, DUSP15, DDR1, SHLD1, STK36, ABTB3, C6, ELP1, ARHGAP1, LRP1B, ADGRG7, SRSF6, SHC3, WDPCP, RAD51B, THNSL2, CACNA2D1, SOCS2, SCARB2, TSC22D2, CALB1, LIG4, MYLIP, SVIL, TMEM268, CEP72, ST8SIA5, PDE3B, PIP4P2, PROM1, VCL, RYBP, PITRM1, TRMT5, FXR2, TARBP1, ERC2, RHOBTB1, SPRED2, CSGALNACT2, LPIN1, DSC1, EIF2AK3, PREX2, GOLGB1, MTM1, KYAT3, HBP1, BROX, CYSLTR1, STARD13, NBN, ZNF350, TMX4, SPINK9, RAB40A, RASSF4, NFKBIA, P3H2, NEU3, TADA2B, FGF2, ALAD, SLC6A13, PTH1R, NCBP3, SYT16, SACS, CRTC2, ZNF496, FRMD4B, SLC44A1, EIF4E3, LIAS, SLC9B1, GIGYF1, B3GALT5, PPP1R36, GREB1L, HLA-DMA, DOCK1, NEDD4L, CHKA, HACL1, NR2E3, KCNAB2, PHLDA3, ACKR4, MRC1, GEMIN8, UNC13D, PKNOX1, TTC27, C1QTNF7, RHBDL2, ERMAP, QSOX2, ZCCHC9, ROCK2, DCTN5, ATP7B, P4HA1, GXYLT1, ASIP, ZXDB, MGAT3, ITGA11, CCDC93, NIBAN1, SAMTOR, GLRB, MKLN1, IER5, SHC4, DDR2, RASL11B, KLHL36, SLN, FLNB, CA2, SPEF2, CDC14A, YAF2, DMTF1, LRRC34, PLCZ1, TRAF1, TGFBRAP1, INSR, AEN, KCNQ4, TRPC1, SMARCA2, NME4, PCDH9, SNRK, MKNK2, ATOH8, IL5, MCAM, NSG2, MAIP1, SETDB2, RBMS3, NEK3, ZNF701, ZSCAN20, FAM227A, PGBD2, ZFHX4, LMTK1, USP53, BLMH, MYEF2, CDKN1A, PTCH1, SMAD9, FAM186A, SLC24A5, KIAA1217, TECTA, HDX, NXPE3, ATOSA, ZBTB1, FMR1, PALM2AKAP2, GULP1, PHKA1, POLH, KIF13A, HTRA4, EXOC8, LTN1, ASCC3, UBA5, CYP2U1, HBA2, ALPL, MBOAT2, NFE2L1, BBOF1, SERPINB6, HDDC2, CRB1, RTN3, TPST2, CYP3A5, PNCK, ANKRD31, ZRANB2, FDXR, TMEM164, RMND5A, ARMH3, GK3, SYT11, PCNX3, OSGIN2, DDX60L, PI16, CNGB1, DPCD, SH3GL3, NUDT16, EGLN3, BDH2, LMLN, JAK1, SRPX, PEBP4, PIGQ, ZDHHC14, MYH11, DHCR7, HIPK2, MYO18B, GALNT18, SLX4IP, MGAT5, UTP23, ATP2C1, INPP5F, GORASP1, MAOA, AMPH, ADGRL3, OGDHL, ELK1, WASL, TANC2, CEP126, TMEM266, JPT2, CERS6, RAB11FIP1, ARHGDIG, DNAH1, GPR63, USP31, COL12A1, DPYSL3, NPAT, MT-ND5, EFNA5, ZSCAN30, KBTBD8, ADGRE3, MRPS31, MARF1, PCBP4, DZIP1, MAGI2, NFYA, SLC7A8, COX10, MMP24OS, ATPSCKMT, FOXP4, KCNMB4, TFB2M, HACE1, ATXN7L1, HPCAL4, EPB41L4B, SLC66A2, FAM221A, ARHGAP42, PRXL2A, KPNA4, ERAP1, KRABD3, RORA, VSTM2L, FRAT2, CENPC, SUCLG2, PDE8B, PAPLN, UTP15, TMEM140, WDR44, SLC35A5, ITGB8, MTPN, ATP8B2, MXRA7, BHMT2, BEST1, PDZD2, CPNE8, MED23, GLT8D2, PWWP3B, SLC1A3, MBD6, ERLEC1, SMAD6, EPHA7, BCL2L1, ACADL, TSSK3, PKD2, MYLK, BMP8A, EFCAB13, CXCL17, ALDOB, CC2D2A, GFOD1, MAN2A1, GSDMB, TENM3, BEX1, NPAS3, PIWIL4, COTL1, EXOC6B, ADM, GABPA, ERN1, LHX4, PSMD8, OTOA, MCM6, LASP1NB, EAF2, CYP2J2, PHYHIP, SOCS1, FAM227B, MT-ND4L, ABHD2, DHRS3, TPST1, ZYG11B, SAXO1, KATNAL2, P2RY14, FMO5, CEACAM1, SOS2, UPP2, IRAK3, TMEM245, ZNF423, DHX15, CCND1, FAM120B, VASH1, FKBP5, ATP8B1, GSE1, SEMA4A, HMGXB3, HMGN2, TASOR, TINAG, IMPA1, ZNF117, DYNC2H1, SGTB, ENKD1, PTPN13, PANK1, SNAPC4, TMEM182, SLC38A6, PHF3, SPINK13, MISP3, TMEM71, LEPR, PTPRM, P3H3, RASSF9, FAM13C, SOX18, DIP2B, C4BPA, TUBE1, PARVA, FAT3, ACSM6, AKTIP, UBR4, ZC3H12B, CFAP46, TTC7A, KIAA0825, PTPN1, IPO5, BCL2, NOM1, HNRNPA3, CBFB, ATG13, UBALD2, DCBLD2, PRICKLE2, PUS10, NEURL1B, ADH4, ZNF142, SOD2, SCRIB, KLHL2, NEK5, SOS1, NCKIPSD, CRACR2A, FOXO1, ANKRD42, SRCIN1, FLG, PTPN11, FRMD7, EFCAB6, KDM3A, TFDP2, MXD4, OTULIN, SPIN1, SDSL, HMGB2, SLC39A8, PNPLA2, RSRP1, SLU7, RPS6KA6, PABPC4, DHRS11, PCNT, GDAP1L1, MAP3K3, EPN1, DNAJA2, TUSC1, SIRPA, FRRS1L, FMO4, LRRC1, MT-CYB, REEP1, RERGL, PID1, FAM117B, SLC25A28, CAMLG, PPP2CB, NCR3LG1, TUFT1, CCSAP, STX2, CLTCL1, CHST10, PDLIM1, UTP14C, TXNDC16, CLEC16A, CHODL, KLF9, NHLRC3, ANTXR1, TMEM100, WASHC2C, ALYREF, NNAT, ANKRD50, CEP120, CCNT2, ASPM, FBXO30, DNAAF11, ZNF536, SDR42E1, KCNA4, MLF1, ANK3, TK2, ABCC8, UNC50, SNAP47, SPECC1L, CCDC24, IFT20, LCA5, MRPS23, TDRD9, AGPAT5, RRAS, PIF1, MCMDC2
Column: mmc1.xlsx-ST_10-Unnamed_2
Caption: Multimedia component 1

Genes (468): CCT6A, HNMT, PNPT1, DPT, RPS20, HPX, ACTN1, RPL21, RPL27, AGFG1, ITGB1, NQO2, TIMM9, SNAP23, MAP1LC3B, HP, DDX17, DPYSL3, TMX3, CBR4, RPS14, MRPL39, C1R, RPL7A, PTGFRN, COG1, APOD, VAT1, CPA3, ELAVL1, APOB, XIRP1, NDUFS5, HEXA, RTN4, PON1, DNAJB2, TMEM109, LAMA4, SRSF7, ALPK3, COL5A2, SUSD2, ECH1, ITGB6, RBP4, MYL9, FLNA, SUCLG1, AOC3, COL15A1, NCAM1, ITPR1, DDX1, TMED7, VKORC1, ATP5MG, OLFML1, CAVIN4, S100A9, MIX23, RAN, OLA1, YBX1, DPYSL4, EHD3, DCAF6, IMPA1, PABPC4, SNRPD2, ZNF638, CYB5R3, ADHFE1, HNRNPA0, PTGIS, LUM, DMAC2L, MRPS27, RTCB, MRPL20, PRELP, ANXA3, SERPINF1, RPL34, CSRP2, FAHD1, COMP, RPS7, PCCB, PDLIM7, MECR, C8A, SNRPN, CHCHD7, ORM2, CFB, VCAN, FETUB, SNRPA, ADPRHL1, PGAM2, TGM2, RPL23, NACA, VPS26A, RPSA, SUN2, S100A4, ACTN4, TAGLN, TLN1, MUSTN1, LTBP2, CD81, DBT, C1S, GSTO1, CPS1, FGB, HAPLN1, RPS8, ITGA5, HSDL2, CLEC3B, MYH10, ITIH4, RPS3A, ACSS1, HADHB, CPB2, COL3A1, S100A13, PTN, CRELD1, PC, SAE1, ALDH9A1, C1QC, RPL37A, LCP1, ARF6, A1BG, COL6A1, RMDN3, MIMS1, TNXB, GPX3, MRPS33, SFXN3, ACOT1, TMEM88, CTNND1, MZT2A, TACO1, RPL23A, CA4, DPYSL2, OGN, APOC3, PRDX3, NCDN, EPHX1, VIM, FHL2, DDX5, FBLN1, XIRP2, ALDOA, RTN3, APOE, NAA10, TOP2B, MYLK3, APOC2, PLP2, RPL12, SLMAP, SERPING1, RPL8, HMGCL, NDUFA8, SERPIND1, RPL24, H2AZ2, EFEMP2, SLC16A7, DNAJB4, IER3IP1, RPLP1, ASPN, CST3, TWF2, S100A1, HSPA12A, HSPA1B, STBD1, HSPB8, ITGA6, NFU1, MFGE8, GADD45GIP1, LYPLA2, TMEM43, NDUFB3, CPQ, RPL11, EMILIN3, SOD3, PCOLCE, ASPH, ABCF2, SAA1, UGP2, LMCD1, MAPK3, SNCA, F13A1, FGG, RNF123, ALDH4A1, GCDH, TGFBI, COX19, COASY, NDUFAF4, ENO3, H6PD, TUBB4B, HSDL1, SEC13, MYOT, SEPTIN11, RTN2, SEPTIN2, GPT, CRYAB, SNX6, FILIP1, TRAFD1, SART1, OSBP, RNPEP, ME1, PHGDH, PTPN1, NAV1, ATP1A1, GPR4, MOCS1, C9, MICOS13, SLC27A6, MYH11, SBDS, ZFYVE16, HRC, EIF5, HBB, ANXA11, FARP1, KLHL41, PGAM5, THBS3, AKAP13, C6, EPB41L2, PLIN2, GSTZ1, NDRG4, DENND10, CDS2, PPP4R1, RSU1, S100A8, PNPO, MASP2, C4B, VWF, FMOD, FBLN5, ARPC3, ARIH1, PPIL1, MGLL, RPS24, CENPF, HMBS, DCN, EFEMP1, AUH, KANK1, RPS23, EIF3E, EPHX2, ETFB, COL1A2, ARHGAP1, ECI2, HNRNPA1, COL1A1, SERPINA3, RPS27A, SRPRA, ADD3, CPNE3, PSMD7, ANXA1, RPL3, TMEM182, EIF2S3, BCO2, CNN1, NDUFB10, COL6A2, NDUFA7, C7, RPS17, CPN2, LAMB1, FBLN2, ATAD3A, HADH, SCAMP2, HSPA6, PFAS, LMNA, CKAP4, CUL5, ALAD, ABAT, SNRNP200, DYNC1I1, SPAG9, ABI3BP, LYPLA1, APOA4, GSTM1, KLKB1, COQ6, DECR1, PRKAR2A, SEPTIN6, CTNNB1, SERPINF2, MGP, C8B, AGRN, MIF, FLNC, PLS3, MAPT, RBM25, IDE, CTSZ, APCS, S100A6, CRP, ATP1B1, PSMC5, RPL36AL, SERPINC1, F12, GPX4, HADHA, RPS15A, RPL10, BPHL, EMC1, SIRT3, CMC1, PRKAR2B, FBXO6, RBMX, RPL31, COX7A1, FITM2, HSPA2, FOLR2, GSN, ALDH6A1, COL2A1, CA3, PARVB, RPL29, CPVL, HLA-DRA, BGN, EIF3K, DNAJA3, CFH, COL14A1, ADH1B, MFAP4, ALDH7A1, TTC38, HSPH1, F2, NRAP, SVIL, GNAO1, COL6A3, HEBP1, LACTB, BCLAF1, TIMM8B, TOM1L2, PTX3, RALY, PITRM1, TLN2, AMBP, DYNC1LI1, RPS19, BDH2, MYOF, CAP2, C5, PRKAG2, TANC1, RPL22, PRUNE1, RPL6, GRHPR, CALD1, SRI, ECHDC2, SGTA, AMT, RDH13, RPL19, RPL4, PABPC1, TKT, CAND1, ACSL3, CYCS, G6PD, MYLK, RPS16, HSP90AA1, ATP5PO, NUCLEOLIN, COX8A, C8G, SYNCRIP, CAP1, TF, SERPINA4, CTSG, THBS4, MCEE, AHSA1, SEPTIN7, HBA1, CNN3, SMTN, COL18A1, NDUFA3, UBE2I, ISYNA1, USP10, ANG, CSRP1, AFM, C3, UCHL1, KLC2, AKR1C3
Column: mmc1.xlsx-ST_10-Unnamed_3
Caption: Multimedia component 1

Genes (181): PDK4, S100A6, IDH2, SLC16A1, CSDC2, TGFBI, BGN, SAA1, CYLC1, EZR, ECM1, DNAJA1, CAND1, EIF1B, MAP2K1, SUMF2, RAB18, CFH, CTTN, KLHL41, CSRP1, EFEMP1, COL6A1, COL3A1, ASPN, APOA1, C1QC, PRR12, NDUFAF2, SERPINC1, KYAT3, COL14A1, HNRNPC, SEPTIN7, LUM, TAGLN, POSTN, A2M, TMEM205, ABI3BP, KANK2, PCMT1, C4A, JUP, MRPL38, ERLEC1, HSPG2, MRE11, A1BG, SRM, CFI, ITGB1, PGP, PTMS, GALT, PDLIM7, HSPA1B, SH3BGRL, TF, ZNF251, FBN1, EPRS1, CYB5R3, GSN, RBP4, LTBP2, HRG, LASP1, COL6A2, NUCKS1, C2, OGN, COL18A1, ESYT1, EMILIN1, MFAP2, PGAM2, LAP3, ACTN4, AGTPBP1, FKBP9, MRC2, PLS3, MFAP4, AK1, LDHB, ANXA1, CRYAB, ALB, ACSL1, MYH14, AFM, ENO3, LAMP1, ZGRF1, ABLIM1, PGM1, PRELP, DPYSL3, ANKRD2, HPX, FSCN1, BAG3, FBLN1, MYH11, AKAP12, MYH10, C3, TMSB4X, TXNDC5, MYL6, VWF, XIRP1, CPB2, TTR, COL1A1, SEPTIN5, SERPINF2, BCAT2, PGAM1, ARPC3, SLC1A3, APOA4, SEPTIN8, SERPIND1, ANXA4, SRL, DCN, VCAN, TAGLN2, FBLN2, LRG1, SERPINF1, ATP1A3, H1-10, CP, CA4, PALMD, COL1A2, TLN1, LMOD1, HPRT1, APEH, PABPC4, PPP2R2A, CORO1C, TPT1, GOT1, TUBB, POPDC2, EML5, DDAH2, SERPINA4, TRNT1, KNG1, PFKM, CES2, SOD3, C8A, GPT, S100A11, ATP2A2, AKR1C1, COL5A2, MFGE8, FBLN5, NUBPL, FABP3, LMCD1, C6, CALD1, TNXB, APOE, ARPC4, PLXDC2, CPNE3, IGLL5, TOM1L2, F9, ATP1B1, SELENOW
Column: mmc1.xlsx-ST_10-Unnamed_4
Caption: Multimedia component 1

Genes (373): CTNNA1, NDUFB4, OPLAH, MRPL38, COX6B1, ACSS1, HBD, FSCN1, CAND1, RBP4, IDH2, COL5A2, NDUFAB1, CRYAB, DSP, FBLN5, COA4, ATP1B1, CDH13, CALD1, C3, C4A, MFAP4, NDUFS8, HPRT1, ACAD11, NDUFB5, NDUFS6, HBA1, DDAH2, ARPC3, DHX15, PPP2R2A, DECR1, TAGLN, APOH, NDUFS4, SEPTIN5, COL18A1, NDUFA11, ATIC, PGM3, TPM4, NDUFB10, MAP2K1, DPYSL2, NDUFA3, HP1BP3, UQCRC1, HAPLN1, ITIH1, NDUFS1, TOR1B, PDLIM7, IQGAP1, ERLEC1, GPT, NME3, TF, TLN1, COX7C, JUP, TUBA1B, PTMS, CYB5R3, CNN3, LMNB2, EIF1B, MTIF2, AFM, CKM, PTER, NDUFS2, ANXA5, HNRNPC, GON7, TSPAN9, CTNNA2, MYL6, ATP5PO, COX7A1, MRC2, ADD3, PLXDC2, BAG3, NDUFC2, ATP5F1C, NDUFA5, CPB2, HSPG2, CA1, ABAT, ACTN4, C8A, GALT, NDUFA6, DPYSL3, GPI, SERPINC1, ANKRD2, C9, COL1A2, SIAE, COL14A1, ADSS1, COX7A2L, EPDR1, HIBADH, SRM, VCAN, SLC1A3, LDHB, COX5B, ATP12A, KLHL41, KNG1, PGM1, TGFBI, SELENBP1, YWHAB, ARHGEF15, ECM1, BGN, CA4, FN1, ABI3BP, MYH10, ASPN, DDAH1, MDH1, POPDC2, SERPINA4, SERPINF2, CUL5, C2, NDUFS5, NDE1, MLEC, MAP4, PCMT1, APOA1, EML5, MIX23, NDUFA10, FKBP3, ACSL1, CP, LACTB, IDH1, PRKG1, ACAA2, ITGB1, SERPINA6, COXFA4, FBLN2, ARPC4, LDB3, EVI5L, CILP, TMX2, COPS2, EIF5, PRELP, TGM2, VPS29, PEDS1, UCHL1, SEPTIN8, COL12A1, MSRA, UBE2D1, PRR12, PPIB, NDUFA13, CTTN, BPGM, TNNC1, HSPA1B, GC, APEH, NES, PGAM2, CCDC127, EHD3, EIF5A, HDGFL3, GLO1, C4B, EDF1, THBS4, DCN, CORO1C, CES2, TUBB, UQCRFS1, VWF, ADH5, CMC4, COL8A1, NDUFB11, NAPA, COX4I1, F9, NDUFA12, TPM3, FABP3, FKBP9, SUCLA2, DAD1, ADAMTSL4, EIF4A1, PFKM, DYNC1I2, S100A9, TIGAR, LUM, PGK1, ARHGAP1, CFI, OGN, ITIH4, POSTN, LMOD1, MCAT, LAP3, EFEMP1, APOBEC2, EMILIN1, EXOC1, SPG7, COX5A, NUMA1, ATP2A2, ADRA1A, ALB, MYOM1, PTBP1, ANP32A, CMC1, PDLIM5, ALDH4A1, S100A8, HRG, PALMD, LASP1, NFIC, ACTG1, COL3A1, HINT1, VWA1, COX6C, NDUFS3, ZGRF1, SGCE, AZGP1, HSPA2, NDUFB1, COX17, OLA1, ANXA4, TMSB4X, IGLL5, UQCRQ, ANXA1, UQCRC2, NDUFA8, ART3, NDUFC1, COL1A1, NSF, CFH, HK1, CYLC1, HHATL, CKAP4, C5, NPEPPS, SLC25A24, HSD17B12, SOD3, YWHAQ, GOT1, EIF4G1, AKAP12, NUCKS1, HPX, BCAT2, TMEM143, PSME1, PKP2, DCPH1, LMCD1, HBB, A1BG, NDUFA7, PGAM1, CPNE3, TPI1, LTBP2, COL6A1, CSE1L, C6, NAXE, COX6A2, CYC1, PTRHD1, ATP5PF, ESR1, SEPTIN7, TPT1, TOM1L2, FARS2, TPP1, FBN1, ADHFE1, NRP1, DBNL, SERPIND1, PLS3, SAA1, PGP, APOA4, FBLN1, CAST, CSDC2, SPON1, TXNDC5, TAGLN2, ACSF2, MFGE8, SERPINF1, TPPP, OLFML1, COL6A2, NDUFB7, A2M, C1QC, SLC25A1, H1-10, AKR1C1, APOC3, GGT5, GSN, ACSS2, ATP1A3, MXRA7, RBMX, TJP2, EPRS1, GPNMB, SRL, MPI, ALDH3A2, TNXB, ISOC1, GPX3, TBC1D4, APOE, ANP32E, NCOR1, PTGFRN, MYOM2, PRDX6, IMPA1, RPL36AL, PSME2, MYOF, TTR, PCBD2, NDUFV1, UBA52, PRDX5, PRDX4
Column: mmc1.xlsx-ST_10-Unnamed_5
Caption: Multimedia component 1

Genes (1484): ACTA2, TMOD1, APEH, PSMD5, USO1, XRCC6, ROCK2, TPT1, RPL3, ATP5PF, RYR2, EPB41L2, MPST, TRMT10C, HEXB, TLN1, ANK3, PSME2, UQCRC1, PRKACB, ALDH6A1, PALMD, NDUFB5, SULT1A4, CTNND1, RAB6A, CTTN, GPX1, ACOT9, DLAT, FLNB, RPS4X, SGCD, COA6, GPD1, SLC4A1, WARS1, LGALS1, PKM, ADHFE1, LANCL1, ACSL3, DCXR, PROB1, LMCD1, UQCRQ, CPT1B, CORO1B, L2HGDH, MTX1, DNM1L, APOBEC2, UTRN, NDUFB8, MYH9, GSTO1, FGB, RTCB, OBSCN, CFL1, NNT, PCMT1, STOML2, PACSIN3, MDH1, SERPINB1, MACROH2A1, MTCH1, EML1, NUCLEOLIN, ADIRF, MSN, COQ3, SEC22B, UFD1, ST13, PPIL1, LAP3, C3, RAB14, MYL4, TYMP, LASP1, ME2, CES2, ATP5MG, TIMMDC1, FAHD2A, BCL2L13, PPA2, HNRNPAB, ANXA7, LYPLAL1, SAR1A, MAOB, SNX3, DLST, AFG3L2, CYRIB, NES, TPM2, PDHX, HEBP2, COQ9, COPA, MACF1, ADIPOQ, USP9X, NCAM1, CSTB, SCCPDH, WBP2, PRELP, COQ8A, USP10, CRAT, CPPED1, ASMTL, MGST3, PSMB5, EIF1, ANXA1, LMAN2, DIABLO, ACOT1, NUMA1, SCN7A, ECH1, F13A1, TPM1, GSTK1, DGLUCY, F2, CA2, RPS14, HNRNPA1, SOD1, MTX2, LDB3, VARS1, PHB2, MRRF, HSPA2, CLIP1, GPC1, ERP44, NDUFA9, PCYT2, SNX1, GRHPR, KPNB1, CNOT12, OXSR1, CBR1, VAPA, APOB, GSTM3, KNG1, UBQLN2, UQCRFS1, CCT7, XIRP2, H1-0, ADD3, AGT, ITIH2, UBAP2L, GPI, UBE3A, MT-ATP8, TF, TKT, CAPZA1, PDHB, IARS1, NQO2, PTGR2, CPVL, SUOX, RAC1, PRKACA, TXN, PPP1R13L, LUM, RDH13, PRDX2, NDRG2, ROCK1, SPTB, AIFM1, HNRNPM, COX6B1, AARS1, DYNC1LI1, CASQ2, SORBS1, FLNA, GSS, MAP4, CDC37, TTN, NAMPT, AK1, CSE1L, ALDOC, RHOA, PREP, ACAD8, PITRM1, CPNE3, PGRMC2, TIMM50, PLS3, AK2, ABHD16A, PRXL2A, ACADM, TWF2, NDUFA5, PPP1R12A, LIMCH1, ATXN10, TFG, RAP1A, FKBP4, GARS1, GDI1, CA3, FLOT1, PPIA, MRPL2, BZW2, SQSTM1, VPS26A, FAHD1, AHSA1, NEDD8, BCKDK, SEC24C, LRRC47, HDLBP, SORBS2, AKAP13, SLC25A11, NDUFB3, COPB1, TSFM, LETM1, PDK2, GNAS, GFM1, NIPSNAP3A, VDAC2, ARMC1, ACTN4, EIF5B, DTNA, EXOG, NAPG, SAMHD1, ATP2A2, KANK3, TUBA1A, ACADS, IGL, PFN1, KLC4, CAMK2D, MRPS14, APMAP, LCP1, SRL, AKR7A2, RPS28, NDRG1, AEBP1, KANK2, FKBP1A, CD81, NDUFAF7, BPNT1, LGALS3, NARS1, EHD2, PSMA6, ANXA6, PFDN4, PRKAR2A, NDUFAF3, PCYT1A, RUVBL2, RNPEP, ITGA5, SERPINF2, NANS, SNTA1, CAVIN4, H4C1, ATP2B4, CTNNA1, VIM, PAFAH1B1, SLC8A1, VDAC1, HSPA12A, SERPINF1, SSBP1, ELAVL1, LMOD2, EPHX1, CCDC51, RPS10, STX7, PHB1, ABCF1, SYNE1, S100A11, MCCC1, CES1, PCCB, ACSS1, NDUFS6, SCAMP3, PHKG1, MT-CO2, CLU, UBE2K, SEC23A, MRPS27, NAP1L4, RAB1B, RACK1, CRIP2, DYNC1I2, FGA, PPM1F, NDUFV2, FUNDC2, LAMA2, COX4I1, CTNNB1, HLA-A, NDUFS2, QDPR, A2M, GNPDA1, AOC3, NDUFA8, GSK3B, PSMA2, MYL6, TMEM143, CKAP5, AUH, RARS1, RPS27A, PXN, TATDN1, SYNM, PPP1R12B, FARSA, HNRNPL, ENO3, TUBB4A, CAPRIN1, ITGB1, CCT3, ECHS1, VTA1, H3C15, REXO2, RPS2, VCL, AHNAK, MYOM3, HADHA, PARVA, NDUFAF2, FBLN1, CLTC, MRPS34, FERMT2, HAGH, ANXA11, PLCL1, SPAG9, EFHD1, ACADSB, DARS2, NDUFV1, PGM1, UCHL3, MYOM1, SVIL, TCAP, OPLAH, ATP6V1A, CHMP4B, SRSF1, FLII, SNCG, HNRNPC, COPG1, RDH14, TPP1, DMAC2L, FABP4, PMPCB, PLPBP, PDIA6, PSME1, PBXIP1, ALDH4A1, PPARG, LAMTOR1, SCFD1, HIBCH, CRYZ, PSMA4, GNG7, GNAI2, EXOC4, FRY, CAST, ADH5, SDHB, RTN4, CYB5R1, GLIPR2, NIPSNAP2, STRN, PPP1R7, EIF4G2, HNRNPD, SYNJ2BP, NAP1L1, TRIM28, AK4, LDHB, PYGM, HSP90AB1, PSMC1, STIP1, EEF2, ELOC, CBR4, LMNB1, LMNA, MLIP, KLHL41, YWHAZ, EPS15L1, SCARB2, NID1, DPP3, MYZAP, CTNNA3, NEXN, CAMK2B, DCTN2, SLC44A2, PGAM2, UQCRC2, TAF15, PDIA4, TOMM40, MAPK3, NDUFB9, DSTN, LGALS3BP, ALDH5A1, ABI3BP, COX5B, PPP2R2A, WASHC2A, PRKDC, SMTN, RPL9, SLC27A1, TOM1, PA2G4, PAICS, RRAS, NDUFS5, PPP1R12C, ALAD, GIMAP1, NME2, CS, FARSB, ACOT13, PDE3A, DPYSL3, SUPV3L1, H6PD, RCSD1, PLG, EIF4G1, LAMA5, SUGT1, PEPD, GDI2, ILF3, PAIP1, TGFBI, AP2B1, DES, SLC25A24, MFGE8, NUDC, STAT3, SERPINA1, CDV3, UQCRB, TBCB, NIBAN1, IDH3B, PRMT5, ACTN2, NDRG4, HBB, ITIH4, AZGP1, NOL3, BLVRA, ANP32A, AAMDC, OXSM, TPM3, BCAM, CRYM, CCT2, EML2, PSMC6, LPL, PDP1, NUCB1, NDUFV3, KCTD12, DBT, OGDH, PIP4K2A, FUBP1, ATP1B1, RAN, PRUNE1, DDOST, SH3BGRL3, HSD17B4, MRPS23, MARCKS, LMAN1, MYL5, ECI2, MT-ND1, DDB1, BLVRB, MRPL50, AGK, HOMER1, SET, ATP5ME, ANXA2, PSMA7, MARS1, ARCN1, MYL7, FGG, RPL15, HYOU1, PSAP, AKR1B1, ATP1A1, ATAD3A, NCEH1, CHDH, LAMTOR2, MAPDA, CMYA5, GAA, EEF1B2, PCYOX1, GPD1L, VAPB, PPP1R14C, ANK2, PNPT1, FLOT2, MCCC2, TNXB, KYAT3, MRPL4, HNRNPA3, PFKP, RDX, CAPZA2, BAG6, ETFDH, ABHD14B, PPFIBP1, SERPING1, TFRC, SF3B2, MACROD1, MRPL12, PSMB2, DLD, PCCA, PGD, NR3C1, CNDP2, VPS28, COX7A1, CLASP1, PSMD4, TTR, MAP1A, SLC25A46, ACO1, CLIC5, HSP90AA1, TIMM44, PPA1, MYO18A, ACSF2, RPS8, HRC, ESYT1, TPI1, CCDC141, PPP1CA, TSN, SMPX, RAB5B, DNAJB4, UBE2V1, SPEG, ATP5F1A, CNN1, YWHAH, MYL2, TNPO1, DUSP3, ADD1, OPA1, MYL12A, OXCT1, HADH, PLIN5, LPP, SNF8, SPHKAP, NDUFAF1, NUTF2, AASS, MTDH, GSR, ABLIM1, SLC27A6, TUBA4A, PSMB1, ATP5MK, PGM5, GIT2, TMEM43, CAVIN1, MYOZ2, GPS1, HSPG2, RIC8A, RPLP1, NDUFB4, EPM2AIP1, TBCA, MYO1C, SNX2, SKIC2, DNAJB6, IDE, PGAM1, BCS1L, SAMM50, CLUH, ABAT, FXN, LARS1, DST, RAB2A, IPO5, STBD1, STAT1, GSN, CMPK1, TPP2, NID2, UBXN6, CAT, BGN, COX7A2, COL15A1, YWHAB, ALDH1A1, ECI1, HNRNPU, ARHGDIA, PEBP1, TNNC1, ARMC10, FASN, MAVS, PLEC, COQ6, AKR1A1, SLC25A20, UBE2L3, ATP5PO, DNAJC7, PPIL3, HSPA8, PRDX6, SRPRB, DDX1, UQCRH, EIF3A, LMNB2, PRKAA2, ALDH9A1, PDHA1, CNBP, SQOR, NDUFA10, CYCS, SYNPO2L, PDK1, MYH14, CAPZB, MYH6, DYNLL2, PANK4, TUBB, HSPB7, EIF2S3, NDUFA3, RNH1, HNRNPH3, PDLIM5, EIF3C, JPH2, IARS2, HNRNPH1, USP14, IBA57, LAMB2, LRRFIP2, PSMA5, ACP1, LRPPRC, JPT2, MAP7D1, TMEM65, HK1, PSMB3, NENF, P4HB, CALU, CUL5, PSMD2, HSP90B1, NONO, CYB5R3, PPP2R5A, ARL6IP5, PYGB, HADHB, EHD4, PHPT1, MYLK3, TCP1, INPP4B, NSFL1C, IMPA1, VDAC3, HHATL, MYPN, GSTP1, IDH3G, ITGA6, HDHD5, SH3BGRL, GANAB, NDUFB7, TIMM21, RUVBL1, SLC25A6, EPDR1, ERAP1, DYNLRB1, MYL9, CARS2, HSPD1, PFKM, SH3GLB2, OLA1, NDUFS8, UBE2N, NDUFB10, PDLIM3, NAE1, RAB7A, DMD, PFKFB2, MATR3, NHLRC2, CAVIN2, NPLOC4, ACO2, LEMD2, HSPB3, DSC2, TJP1, APPL1, COPS4, PLAA, HP1BP3, SFXN1, C9, IQGAP1, HACL2, NAGK, GCLM, MRPL46, MRPS9, YAP1, HPX, UFL1, PTGR1, PHYHD1, CHMP5, SLIRP, PPP2R1A, CNN3, CAPNS1, GALK1, NFS1, RAD23A, PABPC4, ERC1, UNC45B, NEBL, ALDOA, HSPE1, HMOX2, MIX23, COL6A3, RSU1, EPRS1, IVD, CA1, DDAH2, CD36, GLS, H1-4, PSMC3, PARP1, XIRP1, PPP5C, NHERF2, PSMD12, PDPR, PURA, UBQLN1, PSMD13, EEF1A2, S100A13, CAPN1, CHCHD2, PSMD1, EFEMP1, EIF4H, DCTN1, PSMD14, ACAT1, ATP5PB, ARHGAP1, ATP5PD, AFM, C4A, SFPQ, TAX1BP3, SIAE, ALDH2, THBS4, USP5, PSMC4, HBA1, RPSA, TUBB6, GALM, ATP5F1C, RBM39, SLC2A4, ABHD10, TINAGL1, SDHA, COQ7, HDGF, FN1, ADPRHL1, RPL4, APOH, RPL18, COL14A1, RPS3A, XPNPEP3, SUN1, PRKAR2B, CYC1, G3BP1, PSMC5, NDUFAB1, SPATA20, DYNC1LI2, TAGLN, MYBPC3, CAVIN3, CKAP4, PLIN2, APOE, SAA1, DYNC1I1, STT3B, HSPA4L, EPHX2, EZR, A1BG, CAV1, DBI, SRI, VWA8, CHCHD3, CALD1, SSR4, PLIN1, NAPA, GLO1, ANKRD1, SCRN2, GFPT1, ASAH1, STRN3, EMC1, OTUB1, TFAM, HSPA5, COPS6, GYG1, PAK2, NT5C1A, RPLP0, PALLD, ESYT2, EEA1, CFB, COQ5, NDUFS3, TALDO1, HSPB1, NUDT4, RAB11A, UGGT1, CRKL, APOO, ACAA2, COPB2, RIDA, PTGR3, EMD, PDE12, ANKRD2, DHRS7, KHSRP, OSBP, DDX39A, ALDH1B1, LMO7, ACADVL, RAB1A, RPS9, DDX3X, LRP1, CKB, SERPINC1, ECHDC2, ATP6V1H, OGN, DBNL, NEK7, TBC1D4, LACTB, MAT2A, MT-ND5, H2BC21, PRKAR1A, MMUT, SLC25A4, PRKAG2, ERP29, ITIH1, CCT8, ALDH7A1, VPS35, PPP3CA, SPR, ATPAF2, SERBP1, OPTN, ANXA5, KRT2, NACA, KARS1, CKMT2, APCS, PFDN2, TUBA1B, YWHAG, ACAD9, BCKDHA, NDUFAF4, DDX17, GC, ITGA7, PPT1, ATP5F1B, RTN4IP1, MAOA, NIPSNAP3B, TOMM70, ORM1, RPS25, MRPS18B, ARF1, TRAP1, MTOR, ATAD1, GYS1, DNAJA4, RAB18, PSMA1, TXLNB, AK3, GRPEL1, STX12, RAD23B, DCPH1, HSPA4, RPL7A, RFTN1, ASPN, ACYP2, MXRA7, RPL13, FN3K, SUCLG2, PITPNA, KTN1, PSMD3, AGRN, PTCD3, CFH, SRP54, SPRYD4, CD34, FHL2, PDLIM1, NDUFA13, ANXA3, PDIA3, TOM1L2, TUFM, NAXE, PGLS, ATP1A3, DCN, RPN2, MYH10, SRPRA, SLMAP, CAP1, DNAJA2, SGCB, NPM1, PGK1, PARK7, CCS, NPEPPS, NRAP, TGM2, SOD2, COL6A1, CSNK2A1, PSMD8, CDS2, AGL, EHD1, PDXK, AMBP, TMLHE, RAB10, LRG1, TANGO2, PDXP, ACSL1, FH, HTRA2, DECR1, GPX3, VTN, FHL1, CALR, HARS1, CISD1, PSMB4, PPP2CA, THOP1, MYL3, MAP3K20, PXDN, AKAP12, MLYCD, LDHD, COPZ1, PTPA, LAMA4, ARMCX2, LSS, PERM1, HNRNPA2B1, CPQ, COPS2, RBMX, COPS3, YBX1, EIF3L, DYSF, HSDL2, ARVCF, VWF, STOM, GLUD1, ETFA, PCBP1, CANX, LDHA, PTPN11, GSTM2, CRYAB, CAP2, MVP, SYNPO, PTGES2, SERPINH1, STRAP, SLC25A12, CAND2, COBL, BCO2, MYH2, SYNCRIP, SFXN3, SARS2, HSPA9, DNAJA3, MDH2, S100A1, AHCY, PDCD6IP, ESD, MFF, DNPEP, MTUS2, PSMD11, NDUFA12, RPS17, SERPINA3, HSPA1A, ECHDC3, MPI, CPT2, D2HGDH, CCT6A, MB, TNS1, UQCR10, PSMA3, PLXNB2, FKBP2, HIBADH, HUWE1, ACTA1, RPS18, PKP2, BDH1, ATIC, HRG, MMRN2, VCP, LAMB1, CAB39, ARL3, GLG1, NDUFS7, TST, TPR, TXNRD1, MTHFD1, LNPEP, RPN1, GBE1, LYPLA1, NAPRT, TOLLIP, MRPS22, WDR1, HEBP1, BAG2, DHX9, BCAT2, COX5A, FBLN5, FAH, COXFA4, VAT1, TMPO, GPT, MRPL15, TMSB4X, XRCC5, RPL19, SGCG, ATP5F1D, CACNA2D1, HSPB2, RPLP2, ETFB, CTSD, CFL2, CKM, BSG, YBX3, MAP1B, ACTN1, OCIAD1, PMPCA, RHOG, ACLY, HINT2, PLIN4, FLNC, DNM2, ATP6V1B2, IMMT, IDH2, FECH, GLRX, GRB2, NT5C3A, CLIC4, FASTKD4, ARPC4, TPM4, NIBAN2, MYH7, HSPB6, CCT4, C1QBP, ALDH3A2, SERPINB6, GSTT1, TAGLN2, TOR1AIP1, GCSH, MRPL22, ADPRS, PPIB, ATP5MF, TPD52L2, VLDLR, SYNE2, LTA4H, CP, HSD17B12, TLN2, EEF1D, KGD4, PRDX5, FBN1, EIF3J, EIF2S1, SLC25A3, PRPF8, CDH2, EIF4A1, ISCA2, COPS7A, ADSS1, XPO1, GCDH, ACAA1, ABCB8, DSP, GJA1, ECSIT, TNC, ILK, DDX6, HINT1, COPS5, MYH11, COPS8, PSMC2, GOT2, GOT1, ACTR2, RPL5, TNNI3, CSRP3, HBD, TIMM13, P4HA1, MCAM, CUL3, RPS19, NLRX1, PPIF, NIT2, C7, PRDX1, SPTBN1, COL6A2, SYNPO2, HLA-B, IPO7, NADK2, TUBB4B, ACTR3, POPDC1, LAMC1, PLIN3, NDUFB11, IAH1, CCT5, ABHD11, COX7C, NIPSNAP1, GAPDH, NDUFA7, RTRAF, LONP1, HP, RRBP1, VCAN, SUCLA2, FABP3, PHKB, KIF5B, PPP2R5D, ANXA4, NDUFA2, LRPAP1, CTSB, DNAJC11, YWHAQ, RPS3, RAB21, ACTG1, AP2A1, FILIP1, FXR2, ATP1A2, SKP1, EIF3B, TACC2, CTSZ, APOOL, FABP5, ACTR1A, APOA1, STAU1, CLYBL, COL12A1, RMDN1, BAG3, USP47, MICOS13, DARS1, ECHDC1, TANC1, HSD17B10, TMEM205, FXR1, ERLIN2, SELENBP1, DPYSL2, CLTB, ISOC1, YWHAE, SND1, CLIC1, ATPAF1, APOA4, MYOM2, PTGDS, IDH3A, HSD17B8, SUCLG1, FAM120A, RPL12, ME3, CSDE1, LTBP2, EHD3, RPL7, TNNT2, COX6C, FKBP3, UBA3, CAPN2, GNA11, MMAB, MAPT, LIMD1, ACSS3, STING1, FIS1, EARS2, DSG2, TRIM54, MYO18B, JUP, CUL1, COL18A1, DYNC1H1, UBA1, PRKCSH, SIRT5, FAM162A, MECP2, PRDX3, NDUFA6, SDCBP, HNRNPK, MFN2, HPRT1, IDH1, NDUFA11, S100A9, ENO2, VAMP3, TXNL1, NDUFS1, SLC25A5, SPTAN1, ENO1, ACBD3, RPL3L, XPNPEP1, NUBPL, CRK, ALDH1L1, TSLIG3A, CDH13, UGP2, TUBA8, NIT1, PNPO, SMYD1, COL4A2, NDUFS4, CSPG4, ADH1A, EEF1G, SUN2, FTH1, AAK1
Column: mmc1.xlsx-ST_10-Unnamed_6
Caption: Multimedia component 1

Paper: PMC10770621 (part 11 of 11)
